Gene lists read by software from the paper's tables and supplementary files (Rummagene). Names were converted to human gene symbols, whatever the organism studied; row order is not kept.

Genes (991): CFAP43, DDX60, PPIB, ACVRL1, BCL3, EPS8L3, MAP7, COL1A1, GMPPB, ZBP1, CSTB, ENG, TMOD4, MMP2, HBZ, SEPTIN1, SLAMF6, CD53, CALHM6, PPY, ACAT2, GIMAP4, GADD45B, HMBS, GIMAP5, AIF1, LMOD1, ICAM4, GSDMD, MDH2, MYH11, CXCR2, SOX18, SPARC, MASP2, LPAR1, GAP43, PGAM2, AARS1, KLHL40, LTA, APLNR, NLRC3, FLG, MARVELD3, RPN2, CFAP91, SACK1F, SFTPC, CPB2, COL15A1, ANXA5, F11R, TARS1, CXCL6, DNAI3, DHX58, DTX3L, SREBF2, KLF1, KRTAP19-1, ATP2A1, APOC3, CAMP, DUSP6, SH3BGR, SPTB, FHDC1, FABP3, CD5, CXCL11, H2BC12, GPSM3, NID1, GPR143, ATP5MF, SQLE, CRP, OVOL2, GPR37, GNAZ, CSRNP1, VPREB1, ALAS2, ROBO4, ERG28, LYL1, MS4A7, FOSB, PAQR9, EDN1, TNIP1, SAMD9L, SLA2, FDPS, NRGN, RPL34, CAVIN4, TRIM15, RPL23, CUZD1, CCT8, CXCR6, TTN, FOS, DIAPH3, RP1, GIMAP8, SCG3, OLIG1, RPL22L1, DGAT2, MYL11, KRT16, ALOX12B, MYH1, CD8B, CGN, CIDEC, TRIM21, KRT5, SLC38A3, IQGAP3, FCRL1, TNFAIP2, CYYR1, KRTAP4-7, CLCA1, HOXA7, RIPK4, ARPC1B, MTFR2, LAMB1, CPA1, AMBP, PIH1D2, ZMYND12, KLF10, LTBP1, IDI1, EGR1, KRTCAP3, NDUFA3, CCL7, RHAG, YPEL4, ACVR1C, TNFAIP3, KRTAP3-1, TNNI1, CDKN1A, CHAC1, POU2AF1, KLKB1, RAB3C, NFKBIA, SLC7A1, SELPLG, PCDHB12, NDUFA13, CD22, DCN, SPRR3, ACTC1, CSPG4, RPL27, FAT1, HRG, KCNV2, COX5A, AFAP1L1, CELA2A, SDF2L1, MBP, BCL11B, CCL20, PRR18, LTB, GP6, TRIB1, RPLP0, EPCAM, MTHFD1L, KRT1, PADI4, EPB41L4B, TULP1, RPL24, ARID5A, F2, TREML1, NIBAN3, IL1A, RASIP1, AOC1, MAP3K8, COLEC12, SPRY2, PIF1, MYO5B, RPLP1, PCDHB5, GNB3, TRAT1, KRT2, LUM, GRHL1, GADD45A, MYOT, ITGA1, SPRY4, EEF2, APOA2, PLA2G1B, CD28, MYOZ2, GNGT1, CCR9, MICOS10, RPL6, ACTN3, NMI, SLC35B1, KRTAP17-1, MAT1A, TEK, UBA7, RHD, JCHAIN, USP43, OMG, APOBEC2, HOXA3, GRAP2, HOGA1, STAB1, PCK2, LAD1, SERPINC1, ACTG2, ADAMTS5, TAPBPL, PCDH12, H2BC11, ANGPT2, CKMT2, PLVAP, PRRX1, FPR1, STARD4, KCNJ8, CNN1, KLRK1, IL15, KLK12, TIE1, MYL3, KDF1, NFE2, PLIN4, EIF3E, H3C7, NR4A1, PNLIPRP2, CCR2, COL6A3, SLC2A6, CHGA, RBM3, XIRP1, HMGCR, BLK, APOA5, IER2, INA, S1PR4, RPL32, HSPA12B, REG1B, RBM20, CDCA3, COL6A2, C5AR1, CD6, CDC6, GIMAP6, HEMGN, LGALS3BP, EPX, SELENOM, CFAP126, ICAM2, UQCRC1, NFKBID, DSG2, BLNK, LRRC39, PCDHB14, NSDHL, KLF4, NFIL3, GNAT1, SSR1, CARS1, RPL13A, CDH17, PSMB9, FABP4, TWIST2, PPP1R36, SAA4, TEKT2, ETV1, TGM3, SEC24D, ACTA1, NOTCH4, RPS25, JUNB, PARVA, CLEC1B, NHSL3, PCDHB3, PMEL, EIF3H, TWIST1, TGM1, HPD, KRTAP2-4, H2BC5, RSPH1, ARHGAP4, KLHL6, PTPN6, NOS3, SDHA, ARRB2, LRRC2, EPB42, BST2, ART4, DNAI1, LPL, DES, BLVRB, ITIH3, ALOX12, TMC4, KLK7, ANXA13, SOX7, GUCY2C, PIERCE1, CYTIP, CD160, TEAD1, SCGB3A2, MYO1G, KRT27, COL5A1, IRF4, PTPRB, HLA-DOB, COL3A1, TSNAXIP1, EPB41L5, BTG2, MYO1B, AMPD1, SAMSN1, STT3A, COX6A2, GJC1, PCDHB13, CA1, PER1, TNFRSF17, RPS2, COL5A3, PNLIPRP1, OLFML2B, ANKRD33, RPL4, PDC, PYGM, XCL1, TMPRSS2, CLDN5, SULT2B1, TCHH, IRF1, SCEL, RAMP2, KRT33B, MMRN1, CA2, CRB3, CDX1, DUSP2, PPARG, CLIC1, OSCP1, MPO, REG3G, KRTAP3-3, BICDL2, GPX8, HSP90B1, S100A10, ERG, NFKB1, GRHL2, TMEM140, CCT4, SLC34A2, MVD, SUCLG1, MYPN, KCNA3, IL2RG, PCDHB15, FAM229B, C1orf210, TRIM14, CD79B, USP18, GRB7, MIMS2, OSTC, CSF3, LAMB2, SSR2, KRT6A, PLK3, P3H1, PRG2, LIPE, RCVRN, ADIPOQ, KANK3, HAO1, GRHL3, PRSS8, MAFF, TAGLN2, CYP51A1, HOXA4, HBE1, RPL37A, IL10, PDE6H, CAPNS2, GADD45G, H1-2, CXCL9, IRF8, EDNRA, PDLIM5, HOXC4, ADAM12, MZB1, RPSA, ST14, IFI44L, TLR3, CAMSAP3, EMILIN1, PTGS2, TYRP1, TAGLN3, RASGRP1, CLDN3, PDIA6, CIDEA, KRTAP4-6, PDE6A, NTSR2, OVOL1, SAXO2, TNNT1, UQCR11, MOBP, MYOM3, TTR, P3H4, NFKB2, TNIP2, PILRA, PPP1R15A, MANF, KLK10, RPS21, IRF7, CABP5, MMRN2, MS4A3, PMP22, CYP1A2, COL17A1, CD226, FANCA, PIM1, SDC2, MYH7, GEM, AEBP1, PRTN3, PSAT1, KRTAP4-3, CXCL3, HERC6, EEF1G, SMIM5, TRIM10, SCD, ADCY4, MMP10, ALOX5AP, BIRC3, TMEM40, LRGUK, C1S, HAAO, CD84, SACK1H, MYDGF, LIF, LLGL2, TSC22D3, FKBP10, LCP1, GJA4, KIF26A, HOOK1, C9, CD8A, PSMB10, CBLC, MUC15, HAUS8, KLF2, CSRP3, GPA33, MYBPH, CRTAM, EGR2, PCDHB16, ANKRD1, GP5, HOXB4, SFTPB, CELA3B, DUSP1, TXK, TUBB1, ODAD4, CRELD2, SELE, RPL3, TTC29, MYH8, TSPO2, TNNI2, MSMO1, CTSW, TEKT1, TNNT3, KRT14, CCT2, KRT34, F11, CTSG, ACSL5, ZC3H12A, PPBP, XK, LTBP2, TNF, ARC, TNNC2, KDELR3, NEB, ITGA2B, ADGRF5, MCM10, CTRB2, SYCN, ISG20, RPS27, TCAP, CYBB, LIAT1, PLP2, IQUB, ITGB3, TMEM47, CYP2C19, MIF, GTSE1, GPD1, HLA-B, MPZL3, TOX, PYCR1, CFAP300, BHLHE40, PTGER4, KRT71, CLDN7, RDH11, RPL10, DNAJB11, HLA-G, CRX, CCL1, SLC7A5, DISP2, TRIM5, LY86, YARS1, CFAP45, KDR, BPGM, RPS9, RAPSN, NDUFC1, EIF2AK2, H2AC25, SMYD1, PSTPIP1, IL23A, TJP3, CMPK2, BST1, SLC25A37, CLEC4E, ARHGAP30, IFI44, IMPG1, IFI35, SCGB1A1, CRMP1, JUN, HMGCS1, IFIT1, CTHRC1, IL18RAP, MYO1A, CD36, SPINT1, PSME2, NDUFB8, ANXA1, CD93, THBS2, NME5, LDLR, LGALS4, RPL27A, ITIH2, CLPS, DHCR7, RPS15A, NDUFS1, CEBPB, RTP4, ELMO3, SERPINB7, LCK, PCDHB11, CDH1, SLC4A1, CCL22, KRT20, SCG2, SLC14A1, OCA2, PECAM1, NRL, EOMES, MYH3, CTRL, CD248, SKAP1, NDUFA9, ADAMTS12, PABPC1, ICAM1, ZNFX1, SERPINI2, LGALS1, RPS19, ERMN, SEC61B, KRT18, IL20RB, TRPV2, CLCA2, CFAP69, MYL1, KLK8, GMIP, ASB2, ABCB11, INSIG1, FADS1, KRT17, ERAP1, LDB2, CYP4F22, SPRED1, DOK3, TECRL, GPR87, PGLYRP1, ITK, MLANA, SMTNL2, ESRP2, RIGI, ARHGEF6, INPP5D, SERPINH1, DDX1, ITIH1, TGFB3, ARHGAP25, PLS3, STMN2, H1-4, SERPINA7, BAIAP2L1, PDIA3, ANK1, ADAR, PBK, SH2D2A, OASL, HOXB2, NFKBIZ, RBP3, RSAD2, LMOD3, AQP7, PTPN22, LCP2, GCKR, SFN, CPB1, C11orf97, KRT32, MYCT1, KCNMB1, FOSL2, CXCR5, TDRD7, PRG3, ACAP1, ETV5, C8B, SPTA1, HOXA2, SCGB3A1, PARD6B, RPS10, KRT25, C16orf54, TRIB3, H3C3, GIMAP7, FCER2, IRAG1, UQCRC2, LGI3, HOXB6, RPS6, RSPH4A, HIGD1B, CR2, RYR1, FECH, GPR174, IL40, THRSP, UQCRFS1, HSPA5, H3C2, CALML3, AREG, FGD5, IFIH1, ANXA2, AICDA, PDIA4, CD79A, EEF1B2, HOOK2, ATP5PB, FASLG, GP1BA, KRT31, B9D1, RPL36A, H3C8, RAD54B, KLHL41, CCNL1, PRSS23, ATP5F1C, PNLIP, OLFM4, SERPINB2, SNCA, C8A, RPL18, RHOB, MRAP, ABCA13, SFTPD, PRSS1, PDIA5, UBASH3A, TMPRSS11D, OAS3, HOXA5, RD3, DOCK8, APOC4, CFAP53, H3C11, FTCD, CAPSL, ELANE, MAP4K1, SC5D, RHCE, SGK1, RGS1, FERMT2, CTLA4, HJV, SAG, ACSL3, IL1B, DPYSL3, IL2RA, NDUFB11, PHLDA1, CCT6A, GIMAP1, CD247, IARS1, ASNS, ANTXR1, ANGPTL8, ESAM, GPR84, NANS, TRPM1, CCDC81, CFAP299, SYT4, CXCL10, SH3BGRL3, RPL7, HOXB9, COL4A2, PARP12, HPX, CAPG, MORN2, CDHR2, UQCR10, FGB, HOXA1, RPN1, CTRC, MYBPC2, IGFBP1, EGFL7, KRT33A, GPRC5D, KRTAP4-11, H3C1, NRAP, GMFG, LTF, PODXL, ATP5PF, COL6A1, ZMYND10, SLC39A12, RPS26, TCP1, CEP126, KLRG1, SYNPO2L, STK33, APOH, ACO2, ATP5F1B, SLC45A2, PPIC, GZMK, KLRD1, TYR, IGFBP7, KRT35, CALCRL, GP9, LSS, CPN2, LRRC66, PIM3, KIRREL1, FDFT1, VWF, ABRA, RPS4X, DHCR24, KRTAP2-3, ECSCR, MTHFD2, IAPP, GATA1, LARGE2, DNAJB1, S100A11, ATF3, RPTN, LAMC1, RACK1, HOXB5, SLA, CACNA1S, MYBPC1, KRTAP2-1, HOXB3, GFI1B, TMCC2, CCN4, CERCAM, CD177, RPL19, MOG, MEIG1, CXCR4, UBXN10, DCT, TNFRSF4, GBP4, SBSN, CAPN2, ARHGDIB, MYH4, SH2D1A, MEIS1, MS4A6A, FGA, FN1, CPA2, TRAF1, GP2, LMOD2, CD72, MYL2, MYOM2, KLF6, AMOTL2, P3H3, ARMC3, OPALIN, CFAP52, MB, KRT85, CLEC1A, NPHP1, TP63, PKMYT1, KRT77, ARHGEF16, KEL, CD34, ZFP36, RELB, RPS8, TNFSF10, MUC13, NFKBIE, IFIT2, GFAP
Column: pone.0132039.s005.xlsx-Sheet1-Symbol
Caption: modules for SCS = 3 and SCS = 5 are shown in S2 and **S3**  The list of genes in detected clusters when SCS = 5.(XLSX)  Click here for additional data file

Paper: PMC4493118 (part 2 of 2)
